Paper: PMC5824360
Gene lists read by software from the paper's tables and supplementary files (Rummagene). Names were converted to human gene symbols, whatever the organism studied; row order is not kept.

Column: supp_064352.117_Supplemental_TableS2.xlsx-mRNA_only_in_cells-Transcript_of_origin
Caption: Supplemental Material
Genes (68): AGAP4 AMTN BCL2L2-PABPN1 BOLA2B C19orf33 CASTOR1 CCDC183 CDK3 CKLF-CMTM1 CLEC3B CNTNAP3C CYB5D1 DDT DEFB131B DNASE1L2 EMC6 ENDOG GBX2 GNG10 GOLGA8R GPR45 GRAP HBQ1 HUS1B KISS1 LIME1 LOC102723996 LOC102724200 MGAT2 MSANTD7 NEURL2 NICOL1 NUTM2A PCDHA2 PDF PDXP PHOSPHO2 PNMA6A POC1B-GALNT4 POMZP3 PRICKLE4 PRR7 PVRIG PYURF RAB24 RUMY3 RUMY4 SERF1B SIK1 SMIM1 SMN1 SMN2 SPDYE6 SRXN1 SYT15B TAS2R46 TBC1D3L TEX53 TMEFF1 TMEM86B TMSB15C TTC36 UCN VMO1 WASHC1 ZHX1-C8orf76 ZNF625 ZSCAN32

Column: supp_064352.117_Supplemental_TableS2.xlsx-mRNA_only_in_cells-ID
Caption: Supplemental Material
Genes (62): AGAP4 AMTN BCL2L2-PABPN1 BOLA2B C19orf33 CASTOR1 CCDC183 CDK3 CKLF-CMTM1 CLEC3B CYB5D1 DDT DEFB131B DNASE1L2 EMC6 ENDOG GBX2 GNG10 GOLGA8R GPR45 GRAP HBQ1 HUS1B KISS1 LIME1 MGAT2 NEURL2 NICOL1 NUTM2A PCDHA2 PDF PDXP PHOSPHO2 PNMA6A POC1B-GALNT4 POMZP3 PRICKLE4 PRR7 PVRIG PYURF RAB24 RUMY3 RUMY4 SERF1B SIK1 SMIM1 SMN1 SMN2 SPDYE6 SRXN1 TAS2R46 TBC1D3L TMEFF1 TMEM86B TMSB15B TTC36 UCN VMO1 WASHC1 ZHX1-C8orf76 ZNF625 ZSCAN32

Column: supp_064352.117_Supplemental_TableS2.xlsx-mRNA_only_in_exosomes-Transcript_of_origin
Caption: Supplemental Material
Genes (1968): A1CF A4GNT AADACL2 AADACL3 ABCC12 ABCC8 ABCC9 ABCD2 ABCG8 ABO ACCSL ACKR2 ACOT12 ACP3 ACSL6 ACSM2A ACSM5 ACTL6B ADAD1 ADAM29 ADAM7 ADAMDEC1 ADAMTS14 ADAMTS19 ADAMTS2 ADAMTS20 ADAMTSL2 ADAMTSL3 ADCYAP1 ADGB ADGRD1 ADGRD2 ADGRE1 ADGRE2 ADGRF1 ADGRF4 ADGRG3 ADGRG5 ADGRG7 ADGRL3 ADH1B ADH4 ADIG ADIPOQ ADRA1A AFM AFP AGBL4 AGTR1 AGTR2 AGXT AGXT2 AHSG AHSP AICDA AIF1 AJAP1 AKR1B15 AKR1C4 AKR1D1 ALAS2 ALB ALDH3B2 ALDOB ALG1L2 ALLC ALOX12B ALOX15 ALOXE3 ALPK2 AMDHD1 AMHR2 ANGPT4 ANKFN1 ANKRD22 ANKRD30A ANKRD30B ANKRD30BL ANKRD34B ANKRD60 ANKRD66 ANKS4B ANP32D ANTXRL ANXA13 ANXA8L1 AP1M2 AP3B2 APBB1IP APELA APOA2 APOBEC1 APOBEC3A APOBEC4 APOC2 APOL5 AQP10 AQP2 AQP7B ARGFX ARHGAP15 ARHGAP8 ARMC3 ARPP21 ARTN ASAH2 ASB2 ASB4 ASB5 ASCL1 ASCL2 ASGR2 ASMT ASPA ASPG ASTN1 ASZ1 ATAD3C ATCAY ATOH7 ATP10B ATP12A ATP13A5 ATP1A3 ATP1A4 ATP2B3 ATP4A ATP6V0D2 AVPR1A AVPR1B AZGP1 B3GNT3 B3GNT6 B4GALNT3 BAAT BANF2 BARHL2 BARX2 BBOX1 BCO1 BHLHE22 BIN2 BIRC7 BLK BLNK BMP15 BMP3 BMP5 BMP7 BNIP5 BOD1L2 BPI BPIFA1 BPIFA3 BPIFB1 BPIFB2 BPIFB3 BPIFB4 BPIFB6 BPIFC BRINP3 BRS3 BSND BTLA BTN1A1 BTNL3 BTNL8 C10orf105 C10orf53 C10orf67 C10orf71 C10orf90 C11orf21 C11orf87 C12orf42 C14orf39 C16orf54 C16orf96 C18orf63 C19orf38 C1QC C1QL2 C1QTNF9 C1orf105 C1orf116 C1orf167 C1orf210 C1orf232 C1orf87 C1orf94 C22orf31 C22orf42 C4orf50 C4orf54 C5AR1 C5orf58 C6 C6orf118 C8A C8B C8orf34 C9orf57 CA10 CA5A CA6 CABP2 CABS1 CACNA1B CACNA1E CACNA1F CACNA1G CACNA1H CACNA1I CACNA1S CACNA2D3 CACNG2 CACNG3 CACNG4 CADM2 CALCA CALCB CALCR CALHM3 CALML3 CALN1 CAMK1G CAMK2A CAMKV CAPN13 CAPN8 CAPN9 CAPSL CARD18 CASP14 CASQ2 CASR CATSPER4 CATSPERB CBFA2T3 CBLN1 CCDC175 CCDC177 CCDC185 CCDC187 CCDC197 CCDC27 CCDC33 CCDC54 CCDC63 CCK CCKBR CCL17 CCL19 CCL22 CCL4 CCR1 CCR3 CCR5 CCR6 CD163 CD164L2 CD1C CD1E CD2 CD200R1 CD200R1L CD207 CD209 CD22 CD244 CD300A CD300E CD300LB CD300LF CD33 CD3E CD3G CD40LG CD52 CD53 CD6 CD7 CD84 CD86 CD8A CD8B CD96 CDC20B CDH1 CDH17 CDH19 CDH3 CDH8 CDH9 CDHR1 CDK15 CDX2 CDX4 CEACAM18 CEACAM4 CEACAM5 CEACAM6 CEACAM7 CELA1 CELA3A CELF5 CELF6 CERS3 CES1 CES5A CETN1 CFAP107 CFAP141 CFAP206 CFAP299 CFAP47 CFAP52 CFAP61 CFAP65 CFAP74 CFAP90 CFAP97D2 CFAP99 CFHR5 CGA CHAT CHI3L1 CHIA CHIT1 CHL1 CHODL CHP2 CHRM2 CHRM3 CHRNA4 CHRNA9 CHRNB3 CHRNB4 CHST5 CHST9 CIB3 CILP CIROP CIROZ CKMT1A CKMT1B CLCA1 CLCA4 CLDN25 CLDN9 CLEC12A CLEC18B CLEC19A CLEC1B CLEC2A CLEC2L CLEC4D CLEC4F CLEC4M CLEC6A CLIC5 CLIC6 CLNK CLPSL1 CLRN3 CLXN CMTM5 CNDP1 CNGA2 CNGA3 CNKSR1 CNKSR2 CNNM1 CNR2 CNTFR CNTN4 CNTN6 CNTNAP2 CNTNAP4 CNTNAP5 COBL COL15A1 COL19A1 COL24A1 COL26A1 COL6A5 COL9A1 COX4I2 COXFA4L3 CPA1 CPA2 CPA5 CPA6 CPB1 CPHXL CPLX2 CPLX4 CPNE4 CPSF4L CPXCR1 CR1 CR1L CR2 CRB3 CRCT1 CRIP3 CRISP2 CRTAM CRX CRYBA2 CRYBG2 CRYGN CSF2RA CSF3R CSMD1 CSN2 CST4 CST9 CTCFL CTLA4 CTNNA2 CTNNA3 CTNND2 CTSG CTXND2 CX3CR1 CXCL13 CXCL14 CXCR2 CXCR3 CXXC4 CXorf58 CYBB CYLC1 CYLC2 CYP11B1 CYP11B2 CYP17A1 CYP19A1 CYP1A2 CYP1B1 CYP21A2 CYP24A1 CYP2A13 CYP2A6 CYP2A7 CYP2B6 CYP2C19 CYP2F1 CYP3A43 CYP4A11 CYP4A22 CYP4B1 CYP4F12 CYP4F2 CYP4F22 CYP4F3 CYP7B1 CYP8B1 CYTIP DAB1 DACH2 DACT2 DAO DAPL1 DAPP1 DAZL DBX2 DCAF8L1 DCDC2C DCLK3 DCSTAMP DCT DCX DDX4 DDX53 DEFB119 DEFB123 DEFB125 DEFB126 DEFB132 DENND1C DES DGAT2L6 DGKK DIPK1C DIRAS2 DLK1 DLX1 DLX4 DLX5 DLX6 DMP1 DMRT3 DNAI2 DNAJB8 DNTT DOK2 DOK6 DPEP3 DPP10 DPP6 DPPA2 DPPA3 DPPA4 DPT DPYSL5 DRC11L DRD1 DRD2 DRD3 DRGX DSC1 DSC2 DSCAM DSCAML1 DSG1 DSG2 DSG3 DSG4 DSPP DTHD1 DUOX2 DUX4 DYDC2 EBF2 EBLN1 ECRG4 EDDM3A EDDM3B EDN2 EFCAB3 EFNA2 EGFL6 EHF EIF4E1B ELAVL4 ELF5 ELOA2 ELOVL3 EMB EML5 EMX2 EN2 ENAM ENPP5 EOMES EPHA10 EPHA3 EPHA8 EPHB3 EPO EPPIN EPPIN-WFDC6 EPS8L3 EPX ERICH3 ERMN ERVV-1 ESRP1 ESRRB ESRRG ETNPPL EVX1 EVX2 EXD1 EXOC3L4 EYA1 EYA4 F11 F13A1 F13B F7 FA2H FABP7 FAM133A FAM13C FAM153A FAM177B FAM181A FAM216B FAM240A FAM9B FANCD2OS FASLG FBN3 FBXO47 FCAMR FCGR2B FCGR3A FCGR3B FCMR FCN1 FCRL1 FCRL2 FCRL3 FCRL4 FCRL5 FCRLA FER1L6 FETUB FEZF1 FFAR4 FGA FGD2 FGD3 FGF10 FGF13 FGF21 FGF22 FGF23 FGF3 FGF4 FIBIN FIMP1 FKBP6 FLT3 FMO2 FMR1NB FNDC1 FOLR1 FOLR2 FOXA3 FOXB1 FOXD3 FOXE1 FOXL2NB FOXN1 FOXN4 FOXR1 FOXR2 FPR1 FPR2 FREM2 FRG2C FRMPD1 FRMPD2 FRMPD3 FUT3 FUT9 FXYD3 FXYD4 FXYD7 FYB1 FYB2 FZD10 G6PC1 G6PC2 GABRA1 GABRA2 GABRA3 GABRA4 GABRB2 GABRD GABRG1 GABRG2 GABRG3 GABRR3 GAD2 GALNT14 GALNT17 GALNT5 GALNTL5 GALR1 GAP43 GARIN1B GARIN2 GARIN3 GARIN6 GAS7 GASK1A GBP6 GCG GCM2 GCSAML GDA GDAP1L1 GDF10 GDF2 GDNF GDPD4 GFRA2 GFRAL GGT6 GIMD1 GIPR GJA10 GJA3 GJB2 GJB4 GJB6 GJD2 GJE1 GK2 GKN2 GLB1L3 GLDN GLP1R GLP2R GLRA2 GLRA3 GLT1D1 GNLY GOLGA6A GOLGA6L2 GOLGA6L6 GOT1L1 GP2 GPA33 GPC4 GPC6 GPR12 GPR141 GPR149 GPR15LG GPR26 GPR32 GPR55 GPR78 GPR84 GPX5 GPX6 GREM2 GRHL2 GRHL3 GRIA2 GRIA4 GRIFIN GRIK2 GRIK3 GRIN1 GRIN2A GRK1 GRK7 GRM4 GRM5 GRM8 GRXCR1 GRXCR2 GSDMA GSG1L GSTA3 GSTT4 GUCA1C GUCA2A GUCY2C GYPA GZMA GZMB GZMH H2BW2 HAND1 HAO2 HAVCR2 HBB HBD HBE1 HCAR1 HCAR2 HCK HCN1 HCN4 HDC HDGFL1 HECW1 HEMGN HEPACAM2 HHATL HHIPL2 HHLA1 HHLA2 HJV HLA-DQA1 HLA-DQA2 HLA-DQB1 HLA-DQB2 HLA-DRA HLF HMGCLL1 HMX2 HNF1B HNF4A HOATZ HOOK1 HOXB1 HOXB13 HOXC11 HOXC12 HOXC13 HOXC5 HOXD10 HOXD12 HPCAL4 HPGD HRC HRG HRH2 HRH3 HRK HS3ST2 HS3ST3B1 HS3ST4 HS3ST5 HSD11B1 HSD17B13 HSD3B1 HSD3B2 HSH2D HSPB2 HSPB3 HSPB7 HTR1F HTR2A HTR3B HTR3C HTR3D HTR3E HTR4 HTR6 HYDIN IAPP ICOS IDO2 IFNA21 IFNA6 IFNL1 IFNLR1 IGDCC3 IGFL2 IGFN1 IGSF11 IGSF21 IKZF1 IL12B IL12RB1 IL13 IL17A IL17B IL19 IL1RN IL20 IL22RA1 IL22RA2 IL23R IL24 IL26 IL27 IL2RB IL36A IL36B IL36G IL36RN IL38 INAVA INMT INS-IGF2 INSL4 IQCF3 IQCJ IQCM IQSEC3 IRF4 IRGM IRX2 IRX6 ISL2 ISLR ISM1 ISX ITGAD ITGAM ITIH1 ITIH5 ITIH6 ITK IVL IYD IZUMO2 IZUMO3 JAKMIP1 JAKMIP2 JCHAIN KANK4 KASH5 KCNA1 KCNA2 KCNA3 KCNC2 KCNE4 KCNH2 KCNH5 KCNJ3 KCNJ8 KCNJ9 KCNK10 KCNK16 KCNK3 KCNK5 KCNK9 KCNQ2 KCNQ4 KCNV1 KDF1 KEL KHDRBS2 KIAA0319 KIAA0408 KIAA1210 KIR3DL2 KIR3DL3 KISS1R KLF14 KLF17 KLHDC7A KLHDC7B KLHDC8A KLHL30 KLHL34 KLHL38 KLK1 KLK10 KLK11 KLK13 KLK15 KLK2 KLK4 KLK7 KLK8 KLRC1 KNCN KNG1 KRT1 KRT12 KRT13 KRT14 KRT16 KRT2 KRT20 KRT25 KRT27 KRT33A KRT34 KRT35 KRT4 KRT40 KRT5 KRT6A KRT6C KRT72 KRT75 KRT76 KRT77 KRT78 KRT79 KRT81 KRT82 KRT83 KRT9 KRTAP10-7 KRTAP11-1 KRTAP17-1 KRTAP19-4 KRTAP4-11 KRTAP4-6 KRTAP9-4 KRTDAP KY L1TD1 LACTBL1 LAD1 LAIR1 LCE6A LCN2 LCN9 LDB3 LEF1 LEMD1 LGALS12 LGALS13 LGALS14 LGALS16 LGI1 LGI3 LGR5 LGSN LHFPL3 LHFPL5 LHFPL7 LHX1 LHX2 LHX5 LHX8 LHX9 LILRA1 LILRA2 LILRA4 LILRB1 LILRB2 LILRB5 LIN28A LINGO4 LIPF LIPN LIX1 LMAN1L LMNTD1 LMO1 LMX1A LMX1B LOC102725191 LOC122455340 LOXHD1 LPO LRAT LRIT1 LRRC15 LRRC30 LRRC38 LRRC3B LRRC4C LRRC53 LRRC74A LRRN1 LRRTM1 LRRTM4 LRTM2 LSP1 LY6G6D LY6L LY9 LYLDT1 LYPD6B LYZL1 LYZL4 LYZL6 LZTS1 MAB21L3 MAB21L4 MAEL MAG MAGEA11 MAGEB10 MAGEB18 MAGEB6 MAGEC1 MAGEC3 MAL MALRD1 MANSC4 MAP3K15 MAPK4 MAS1 MATN4 MB MC2R MC5R MCHR2 MCOLN3 MDGA2 MEP1B MEPE MGAM2 MGAT4D MIOX MKX MLC1 MLXIPL MMP12 MMP20 MMP26 MMP27 MMP8 MMP9 MNDA MOG MOGAT1 MOGAT2 MOGAT3 MORC1 MOXD1 MPEG1 MPPED1 MPPED2 MRGPRX2 MRGPRX3 MRGPRX4 MRLN MRO MROH2A MROH2B MROH9 MS4A10 MS4A14 MS4A3 MS4A4A MS4A4E MS4A7 MS4A8 MSGN1 MSI1 MSX2 MT1G MTNR1B MUC13 MUC15 MUC20 MUC22 MUC7 MUCL1 MUCL3 MXRA5 MYBPC1 MYBPC2 MYH1 MYH2 MYH4 MYH6 MYH7 MYH8 MYL10 MYL7 MYO16 MYOCD MYT1L NAA11 NALF2 NANOG NANOGNB NCAN NCCRP1 NCMAP NCR1 NCR2 NCR3 NDNF NDST4 NECAB2 NECTIN4 NEFM NELL1 NELL2 NEU4 NEUROD2 NEUROD4 NEUROG1 NEUROG2 NFAM1 NFE2 NGFR NHLH2 NKAIN1 NKAIN4 NKD2 NKX1-2 NKX2-1 NKX6-1 NKX6-2 NLGN4X NLRP10 NLRP11 NLRP13 NLRP4 NLRP5 NLRP6 NLRP7 NLRP8 NME8 NMRK2 NMUR2 NOBOX NOL4 NOS1 NPAP1 NPAS4 NPBWR2 NPC1L1 NPFFR1 NPHS1 NPIPB6 NPNT NPSR1 NR5A1 NRAP NRN1L NRSN1 NRXN1 NSG2 NT5DC4 NTF3 NTRK3 NUGGC NUP62CL NWD1 NWD2 NXF3 NXPE4 NXPH2 OBP2A OCM ODAPH ODF4 OIT3 OLIG1 OLR1 ONECUT1 ONECUT2 ONECUT3 OOSP2 OPALIN OPCML OPN5 OPRK1 OPRM1 OPRPN OR10A3 OR10A7 OR10AD1 OR10D3 OR10G2 OR10H1 OR10H3 OR10H4 OR10J1 OR10J5 OR10S1 OR10W1 OR11H4 OR13A1 OR1G1 OR1J4 OR1L1 OR1N2 OR2AG1 OR2AJ1 OR2AP1 OR2AT4 OR2B3 OR2B6 OR2C3 OR2G6 OR2H1 OR2J2 OR2K2 OR2L13 OR2L5 OR2S2 OR2T6 OR2Y1 OR4B1 OR4C5 OR4D1 OR4D10 OR4K15 OR4K2 OR51A4 OR51E1 OR51L1 OR51T1 OR52A1 OR52B2 OR52D1 OR52E4 OR52E6 OR52H1 OR52J3 OR52K2 OR52N5 OR56A1 OR56A3 OR56A4 OR56B4 OR5A1 OR5A2 OR5AS1 OR5AU1 OR5I1 OR5K3 OR5M8 OR5P2 OR6B1 OR6B3 OR6C3 OR6C75 OR6C76 OR6K2 OR6K6 OR6N2 OR6P1 OR6V1 OR7A17 OR7A5 OR7D4 OR8G5 OR8H3 OR8U1 OR9Q2 OSR1 OSTN OTOG OTOL1 OTOR OTOS OTP OTX1 OTX2 OVCH2 OVOL2 OXGR1 P2RX3 P2RX5 P2RY10 P2RY14 P2RY8 PACSIN1 PADI3 PADI4 PADI6 PAH PAK5 PALM3 PAQR9 PASD1 PATE1 PAX1 PAX3 PAX4 PAX5 PAX7 PCARE PCDH8 PCDHA1 PCDHB1 PCK1 PCSK2 PDPN PDX1 PDYN PDZRN4 PENK PFKFB1 PGBD5 PGC PGLYRP3 PGLYRP4 PGR PHACTR3 PHF21B PHF24 PI15 PI3 PIGR PIK3C2G PIK3R5 PIK3R6 PIRT PITX2 PIWIL2 PKD2L1 PKHD1 PKLR PKP1 PLA2G2C PLA2G2D PLA2G2E PLA2G2F PLA2G4D PLA2G4E PLA2G5 PLAAT5 PLCH1 PLCXD3 PLD5 PLEKHS1 PLG PM20D1 PMP2 PNLIPRP1 PNMA5 PNPLA5 POLR2F POM121L2 PON1 POTEC POTEE POTEH POU2AF1 POU2AF2 POU2AF3 POU2F3 POU3F2 POU3F3 POU3F4 POU4F2 POU6F2 PPARGC1A PPDPFL PPEF1 PPFIA2 PPP1R14C PPP1R17 PPP1R1A PPP1R3A PPP2R2B PPP3R2 PPP4R3C PPP4R4 PRAME PRAMEF1 PRAMEF11 PRB1 PRB2 PRB3 PRDM12 PRDM16 PRDM7 PRELP PRKAG3 PRKCB PRLR PRMT8 PRODH PROK1 PROKR1 PROKR2 PRPH PRR27 PRR32 PRR33 PRSS1 PRSS21 PRSS22 PRSS38 PRSS54 PRSS55 PRSS56 PSAPL1 PSD2 PSG11 PSG3 PSG4 PSG6 PSG7 PSKH2 PSMA8 PSMB11 PSORS1C2 PTCHD1 PTCHD3 PTGDR PTGER3 PTN PTPRO PTPRQ PWWP3B RAB39B RALYL RASD2 RASL12 RBBP8NL RBFOX1 RBM20 RBM46 RBP3 RBPJL RD3 RDH8 REELD1 REG3A REG3G REG4 RERG RERGL RFPL2 RFX4 RFX6 RGPD4 RGR RGS1 RGS13 RGS18 RGS6 RGS8 RGSL1 RHBG RHEX RHO RHOXF1 RIIAD1 RIMBP2 RIMS4 RIPK4 RIPPLY1 RIPPLY2 RLBP1 RNASE13 RNASE2 RNASE7 RNASE9 RNF175 RNF183 RNF43 ROPN1 ROPN1B ROR2 RORB RORC ROS1 RPE65 RPH3A RPRM RPTN RSPO2 RTBDN RTL4 RTL9 RTP1 RTP3 RTP5 RUBCNL RUFY4 RUNX3 RXFP2 S100A14 S100A7A S100Z SAA2 SACK1A SACK1B SAGE1 SALL1 SALL3 SAMD7 SAXO5 SCARA5 SCEL SCGB2A2 SCGB3A2 SCML4 SCN2A SCN2B SCN3A SCN7A SCRT2 SDR16C5 SDR9C7 SEC14L3 SEL1L2 SELENOV SEMA5A SEMA5B SEPTIN12 SEPTIN14 SERPINA1 SERPINA10 SERPINA3 SERPINA4 SERPINA9 SERPINB13 SERPINB5 SERPINB7 SERPINI2 SERTM2 SEZ6L SFRP4 SFTPA1 SFTPC SGCA SGCD SGCZ SH2D1B SH3GL3 SHANK2 SHISA6 SHISA7 SHISAL2B SI SIGLEC7 SIGLEC8 SIGLECL1 SIRPG SIT1 SIX3 SIX6 SKOR2 SLAMF1 SLAMF6 SLAMF7 SLC10A2 SLC12A1 SLC12A3 SLC13A1 SLC13A2 SLC13A5 SLC15A5 SLC17A2 SLC17A3 SLC17A4 SLC17A6 SLC17A7 SLC17A8 SLC18A1 SLC1A6 SLC22A10 SLC22A11 SLC22A12 SLC22A15 SLC22A16 SLC22A2 SLC22A25 SLC22A7 SLC22A8 SLC22A9 SLC24A2 SLC24A3 SLC25A48 SLC25A52 SLC26A3 SLC28A2 SLC2A2 SLC2A4 SLC2A7 SLC30A10 SLC30A8 SLC34A1 SLC34A2 SLC35F1 SLC35F3 SLC36A2 SLC36A3 SLC38A11 SLC39A12 SLC39A2 SLC4A1 SLC52A3 SLC5A1 SLC5A12 SLC5A5 SLC5A7 SLC5A8 SLC6A1 SLC6A11 SLC6A12 SLC6A14 SLC6A18 SLC6A19 SLC6A2 SLC6A5 SLC6A7 SLC7A13 SLC7A3 SLC7A4 SLC9A2 SLCO4C1 SLFN12L SLITRK1 SLITRK2 SLITRK3 SLITRK6 SMIM21 SMIM23 SMIM31 SMIM35 SMIM9 SMR3A SMTNL2 SMYD1 SNCB SNTG1 SNTG2 SNTN SNX20 SNX31 SOD3 SORCS1 SORCS3 SOST SOSTDC1 SOWAHD SOX11 SOX14 SOX21 SOX9 SP7 SPAG6 SPAM1 SPANXN1 SPATA3 SPATA31A3 SPATA31A6 SPATA31D1 SPATA31E1 SPATA31F1 SPATA31F3 SPATS1 SPDYE16 SPDYE4 SPHKAP SPIB SPIC SPMAP1 SPMIP7 SPN SPO11 SPP2 SPSB4 SPTSSB SPZ1 SRD5A2 SST SSTR3 SSX5 ST18 ST6GAL2 ST6GALNAC5 ST8SIA3 STMN2 STMN4 STMND1 STOML3 STON2 STRA6 STRA8 STXBP6 STYXL2 SULT1C3 SULT6B1 SUN3 SUN5 SUSD4 SV2B SV2C SVOP SVOPL SYCP1 SYCP2L SYK SYNDIG1 SYNDIG1L SYNPR SYPL2 SYSRN SYT13 SYT6 SYT8 TAAR6 TAC3 TACR3 TAFA1 TAGAP TARM1 TAS1R2 TAS2R1 TAS2R16 TAS2R39 TAS2R41 TAT TBATA TBC1D21 TBX15 TBX22 TBX4 TBX5 TCEAL5 TCERG1L TCF21 TCF23 TCHHL1 TDO2 TDRD1 TDRD15 TDRD5 TECRL TECTB TERT TESPA1 TEX11 TEX13B TEX13C TEX35 TEX36 TEX55 TFAP2B TFAP2C TFAP2D TFCP2L1 TFF2 TGM3 TGM5 TGM6 TGM7 THEMIS THPO THSD7B TIFAB TINAG TLE7 TLX1 TMC2 TMC3 TMCO5A TMEM130 TMEM132C TMEM132D TMEM132E TMEM150B TMEM174 TMEM176A TMEM179 TMEM196 TMEM198 TMEM207 TMEM213 TMEM215 TMEM233 TMEM238L TMEM40 TMEM52B TMEM63C TMPRSS11B TMPRSS11E TMPRSS12 TMPRSS15 TMPRSS2 TMPRSS3 TMPRSS4 TNF TNFRSF13B TNFSF14 TNNI1 TNNI3 TNNT2 TNNT3 TNP2 TOPAZ1 TOX3 TP53AIP1 TPSB2 TPSG1 TPTE TPTE2 TRABD2B TRARG1 TRAT1 TREM1 TREML1 TREML4 TRH TRIM10 TRIM29 TRIM31 TRIM40 TRIM42 TRIM48 TRIM49B TRIM55 TRIM60 TRIM63 TRIM71 TRIM75 TRPA1 TRPC3 TRPC6 TRPC7 TRPM2 TRPM8 TRPV6 TSGA10IP TSHR TSHZ2 TSPO2 TSPOAP1 TSSK1B TTC22 TTLL10 TTLL2 TTLL6 TTPA TUBB4A TUBB8 TULP1 TUNAR TWIST1 TXNDC8 UBASH3A UCP1 UGT1A1 UGT1A6 UGT1A7 UGT2B7 UGT3A1 UGT8 UMOD UMODL1 UNC13A UNC13C UNC45B UNC5D UNC93A UPK1A USH1C USP26 USP29 USP43 UTS2 VANGL2 VAV1 VAX1 VGLL1 VGLL2 VNN1 VNN2 VRTN VSIG10L2 VSIG4 VSTM2A VSX2 VTCN1 VWA3A VWA5B1 VWC2 VWC2L WDR72 WFDC1 WFDC2 WFDC6 WFDC8 WFIKKN2 WIF1 WNK2 WNT10A WNT6 WNT7B WNT8A WNT9B WSCD2 XCR1 XKR3 XKR4 XKR7 XPNPEP2 ZAR1L ZBP1 ZBTB7C ZDHHC11B ZFR2 ZG16 ZIC1 ZIC2 ZIC4 ZIM3 ZMAT4 ZNF385B ZNF536 ZNF556 ZNF705G ZNF716 ZNF729 ZNF804B ZNF831 ZNF98 ZP4 ZPBP ZPBP2 ZPLD1 ZSCAN10 ZSCAN5B ZSCAN5C ZSWIM2

Column: supp_064352.117_Supplemental_TableS2.xlsx-mRNA_only_in_exosomes-ID
Caption: Supplemental Material
Genes (1958): A1CF A4GNT AADACL2 AADACL3 ABCC12 ABCC8 ABCC9 ABCD2 ABCG8 ABO ACCSL ACKR2 ACOT12 ACP3 ACSL6 ACSM2A ACSM5 ACTL6B ADAD1 ADAM29 ADAM7 ADAMDEC1 ADAMTS14 ADAMTS19 ADAMTS2 ADAMTS20 ADAMTSL2 ADAMTSL3 ADCYAP1 ADGB ADGRD1 ADGRD2 ADGRE1 ADGRE2 ADGRF1 ADGRF4 ADGRG3 ADGRG5 ADGRG7 ADGRL3 ADH1B ADH4 ADIG ADIPOQ ADRA1A AFM AFP AGBL4 AGTR1 AGTR2 AGXT AGXT2 AHSG AHSP AICDA AIF1 AJAP1 AKR1B15 AKR1C4 AKR1D1 ALAS2 ALB ALDH3B2 ALDOB ALG1L2 ALLC ALOX12B ALOX15 ALOXE3 ALPK2 AMDHD1 AMHR2 ANGPT4 ANKFN1 ANKRD22 ANKRD30A ANKRD30B ANKRD30BL ANKRD34B ANKRD60 ANKRD66 ANKS4B ANP32D ANTXRL ANXA13 ANXA8L1 AP1M2 AP3B2 APBB1IP APELA APOA2 APOBEC1 APOBEC3A APOBEC4 APOC2 APOL5 AQP10 AQP2 ARGFX ARHGAP15 ARHGAP8 ARMC3 ARPP21 ARTN ASAH2 ASB2 ASB4 ASB5 ASCL1 ASCL2 ASGR2 ASMT ASPA ASPG ASTN1 ASZ1 ATAD3C ATCAY ATOH7 ATP10B ATP12A ATP13A5 ATP1A3 ATP1A4 ATP2B3 ATP4A ATP6V0D2 AVPR1A AVPR1B AZGP1 B3GNT3 B3GNT6 B4GALNT3 BAAT BANF2 BARHL2 BARX2 BBOX1 BCO1 BHLHE22 BIN2 BIRC7 BLK BLNK BMP15 BMP3 BMP5 BMP7 BNIP5 BOD1L2 BPI BPIFA1 BPIFA3 BPIFB1 BPIFB2 BPIFB3 BPIFB4 BPIFB6 BPIFC BRINP3 BRS3 BSND BTLA BTN1A1 BTNL3 BTNL8 C10orf105 C10orf53 C10orf67 C10orf71 C10orf90 C11orf21 C11orf87 C12orf42 C14orf39 C16orf54 C16orf96 C18orf63 C19orf38 C1QC C1QL2 C1QTNF9 C1orf105 C1orf116 C1orf167 C1orf210 C1orf232 C1orf87 C1orf94 C22orf31 C22orf42 C4orf50 C5AR1 C5orf58 C6 C6orf118 C8A C8B C8orf34 C9orf57 CA10 CA5A CA6 CABP2 CABS1 CACNA1B CACNA1E CACNA1F CACNA1G CACNA1H CACNA1I CACNA1S CACNA2D3 CACNG2 CACNG3 CACNG4 CADM2 CALCA CALCB CALCR CALHM3 CALML3 CALN1 CAMK1G CAMK2A CAMKV CAPN13 CAPN8 CAPN9 CAPSL CARD18 CASP14 CASQ2 CASR CATSPER4 CATSPERB CBFA2T3 CBLN1 CCDC175 CCDC177 CCDC185 CCDC187 CCDC197 CCDC27 CCDC33 CCDC54 CCDC63 CCK CCKBR CCL17 CCL19 CCL22 CCL4 CCR1 CCR3 CCR5 CCR6 CD163 CD164L2 CD1C CD1E CD2 CD200R1 CD200R1L CD207 CD209 CD22 CD244 CD300A CD300E CD300LB CD300LF CD33 CD3E CD3G CD40LG CD52 CD53 CD6 CD7 CD84 CD86 CD8A CD8B CD96 CDC20B CDH1 CDH17 CDH19 CDH3 CDH8 CDH9 CDHR1 CDK15 CDX2 CDX4 CEACAM4 CEACAM5 CEACAM6 CEACAM7 CELA1 CELA3A CELF5 CELF6 CERS3 CES1 CES5A CETN1 CFAP107 CFAP141 CFAP206 CFAP299 CFAP47 CFAP52 CFAP61 CFAP65 CFAP74 CFAP90 CFAP99 CFHR5 CGA CHAT CHI3L1 CHIA CHIT1 CHL1 CHODL CHP2 CHRM2 CHRM3 CHRNA4 CHRNA9 CHRNB3 CHRNB4 CHST5 CHST9 CIB3 CILP CIROZ CKMT1A CKMT1B CLCA1 CLCA4 CLDN25 CLDN9 CLEC12A CLEC18B CLEC19A CLEC1B CLEC2A CLEC2L CLEC4D CLEC4F CLEC4M CLEC6A CLIC5 CLIC6 CLNK CLPSL1 CLRN3 CLXN CMTM5 CNDP1 CNGA2 CNGA3 CNKSR1 CNKSR2 CNNM1 CNR2 CNTFR CNTN4 CNTN6 CNTNAP2 CNTNAP4 CNTNAP5 COBL COL15A1 COL19A1 COL24A1 COL26A1 COL6A5 COL9A1 COX4I2 COXFA4L3 CPA1 CPA2 CPA5 CPA6 CPB1 CPLX2 CPLX4 CPNE4 CPSF4L CPXCR1 CR1 CR1L CR2 CRB3 CRCT1 CRIP3 CRISP2 CRTAM CRX CRYBA2 CRYBG2 CRYGN CSF2RA CSF3R CSMD1 CSN2 CST4 CST9 CTCFL CTLA4 CTNNA2 CTNNA3 CTNND2 CTSG CX3CR1 CXCL13 CXCL14 CXCR2 CXCR3 CXXC4 CXorf58 CYBB CYLC1 CYLC2 CYP11B1 CYP11B2 CYP17A1 CYP19A1 CYP1A2 CYP1B1 CYP21A2 CYP24A1 CYP2A13 CYP2A6 CYP2A7 CYP2B6 CYP2C19 CYP2F1 CYP3A43 CYP4A11 CYP4A22 CYP4B1 CYP4F12 CYP4F2 CYP4F22 CYP4F3 CYP7B1 CYP8B1 CYTIP DAB1 DACH2 DACT2 DAO DAPL1 DAPP1 DAZL DBX2 DCAF8L1 DCDC2C DCLK3 DCSTAMP DCT DCX DDX4 DDX53 DEFB119 DEFB123 DEFB125 DEFB126 DEFB132 DENND1C DES DGAT2L6 DGKK DIPK1C DIRAS2 DLK1 DLX1 DLX4 DLX5 DLX6 DMP1 DMRT3 DNAI2 DNAJB8 DNTT DOK2 DOK6 DPEP3 DPP10 DPP6 DPPA2 DPPA3 DPPA4 DPT DPYSL5 DRC11L DRD1 DRD2 DRD3 DRGX DSC1 DSC2 DSCAM DSCAML1 DSG1 DSG2 DSG3 DSG4 DSPP DTHD1 DUOX2 DUX4 DYDC2 EBF2 EBLN1 ECRG4 EDDM3A EDDM3B EDN2 EFCAB3 EFNA2 EGFL6 EHF EIF4E1B ELAVL4 ELF5 ELOA2 ELOVL3 EMB EML5 EMX2 EN2 ENAM ENPP5 EOMES EPHA10 EPHA3 EPHA8 EPHB3 EPO EPPIN EPPIN-WFDC6 EPS8L3 EPX ERICH3 ERMN ERVV-1 ESRP1 ESRRB ESRRG ETNPPL EVX1 EVX2 EXD1 EXOC3L4 EYA1 EYA4 F11 F13A1 F13B F7 FA2H FABP7 FAM133A FAM13C FAM153A FAM177B FAM181A FAM216B FAM240A FAM9B FANCD2OS FASLG FBN3 FBXO47 FCAMR FCGR2B FCGR3A FCGR3B FCMR FCN1 FCRL1 FCRL2 FCRL3 FCRL4 FCRL5 FCRLA FER1L6 FETUB FEZF1 FFAR4 FGA FGD2 FGD3 FGF10 FGF13 FGF21 FGF22 FGF23 FGF3 FGF4 FIBIN FIMP1 FKBP6 FLT3 FMO2 FMR1NB FNDC1 FOLR1 FOLR2 FOXA3 FOXB1 FOXD3 FOXE1 FOXL2NB FOXN1 FOXN4 FOXR1 FOXR2 FPR1 FPR2 FREM2 FRG2C FRMPD1 FRMPD2 FRMPD3 FUT3 FUT9 FXYD3 FXYD4 FXYD7 FYB1 FYB2 FZD10 G6PC1 G6PC2 GABRA1 GABRA2 GABRA3 GABRA4 GABRB2 GABRD GABRG1 GABRG2 GABRG3 GABRR3 GAD2 GALNT14 GALNT17 GALNT5 GALNTL5 GALR1 GAP43 GARIN1B GARIN2 GARIN3 GARIN6 GAS7 GASK1A GBP6 GCG GCM2 GCSAML GDA GDAP1L1 GDF10 GDF2 GDNF GDPD4 GFRA2 GFRAL GGT6 GIMD1 GIPR GJA10 GJA3 GJB2 GJB4 GJB6 GJD2 GJE1 GK2 GKN2 GLB1L3 GLDN GLP1R GLP2R GLRA2 GLRA3 GLT1D1 GNLY GOLGA6A GOLGA6L2 GOLGA6L6 GOT1L1 GP2 GPA33 GPC4 GPC6 GPR12 GPR141 GPR149 GPR15LG GPR26 GPR32 GPR55 GPR78 GPR84 GPX5 GPX6 GREM2 GRHL2 GRHL3 GRIA2 GRIA4 GRIFIN GRIK2 GRIK3 GRIN1 GRIN2A GRK1 GRK7 GRM4 GRM5 GRM8 GRXCR1 GRXCR2 GSDMA GSG1L GSTA3 GSTT4 GUCA1C GUCA2A GUCY2C GYPA GZMA GZMB GZMH H2BW2 HAND1 HAO2 HAVCR2 HBB HBD HBE1 HCAR1 HCAR2 HCK HCN1 HCN4 HDC HDGFL1 HECW1 HEMGN HEPACAM2 HHATL HHIPL2 HHLA1 HHLA2 HJV HLA-DQA1 HLA-DQA2 HLA-DQB1 HLA-DQB2 HLA-DRA HLF HMGCLL1 HMX2 HNF1B HNF4A HOATZ HOOK1 HOXB1 HOXB13 HOXC11 HOXC12 HOXC13 HOXC5 HOXD10 HOXD12 HPCAL4 HPGD HRC HRG HRH2 HRH3 HRK HS3ST2 HS3ST3B1 HS3ST4 HS3ST5 HSD11B1 HSD17B13 HSD3B1 HSD3B2 HSH2D HSPB2 HSPB3 HSPB7 HTR1F HTR2A HTR3B HTR3C HTR3D HTR3E HTR4 HTR6 HYDIN IAPP ICOS IDO2 IFNA21 IFNA6 IFNL1 IFNLR1 IGDCC3 IGFL2 IGFN1 IGSF11 IGSF21 IKZF1 IL12B IL12RB1 IL13 IL17A IL17B IL19 IL1RN IL20 IL22RA1 IL22RA2 IL23R IL24 IL26 IL27 IL2RB IL36A IL36B IL36G IL36RN IL38 INAVA INMT INS-IGF2 INSL4 IQCF3 IQCJ IQCM IQSEC3 IRF4 IRGM IRX2 IRX6 ISL2 ISLR ISM1 ISX ITGAD ITGAM ITIH1 ITIH5 ITIH6 ITK IVL IYD IZUMO2 IZUMO3 JAKMIP1 JAKMIP2 JCHAIN KANK4 KASH5 KCNA1 KCNA2 KCNA3 KCNC2 KCNE4 KCNH2 KCNH5 KCNJ3 KCNJ8 KCNJ9 KCNK10 KCNK16 KCNK3 KCNK5 KCNK9 KCNQ2 KCNQ4 KCNV1 KDF1 KEL KHDRBS2 KIAA0319 KIAA0408 KIAA1210 KIR3DL2 KIR3DL3 KISS1R KLF14 KLF17 KLHDC7A KLHDC7B KLHDC8A KLHL30 KLHL34 KLHL38 KLK1 KLK10 KLK11 KLK13 KLK15 KLK2 KLK4 KLK7 KLK8 KLRC1 KNCN KNG1 KRT1 KRT12 KRT13 KRT14 KRT16 KRT2 KRT20 KRT25 KRT27 KRT33A KRT34 KRT35 KRT4 KRT40 KRT5 KRT6A KRT6C KRT72 KRT75 KRT76 KRT77 KRT78 KRT79 KRT81 KRT82 KRT83 KRT9 KRTAP10-7 KRTAP11-1 KRTAP17-1 KRTAP19-4 KRTAP4-11 KRTAP4-6 KRTAP9-4 KRTDAP KY L1TD1 LACTBL1 LAD1 LAIR1 LCE6A LCN2 LCN9 LDB3 LEF1 LEMD1 LGALS12 LGALS13 LGALS14 LGALS16 LGI1 LGI3 LGR5 LGSN LHFPL3 LHFPL5 LHFPL7 LHX1 LHX2 LHX5 LHX8 LHX9 LILRA1 LILRA2 LILRA4 LILRB1 LILRB2 LILRB5 LIN28A LINGO4 LIPF LIPN LIX1 LMAN1L LMNTD1 LMO1 LMX1A LMX1B LOC102724197 LOXHD1 LPO LRAT LRIT1 LRRC15 LRRC30 LRRC38 LRRC3B LRRC4C LRRC53 LRRC74A LRRN1 LRRTM1 LRRTM4 LRTM2 LSP1 LY6G6D LY6L LY9 LYLDT1 LYPD6B LYZL1 LYZL4 LYZL6 LZTS1 MAB21L3 MAB21L4 MAEL MAG MAGEA11 MAGEB10 MAGEB18 MAGEB6 MAGEC1 MAGEC3 MAL MALRD1 MANSC4 MAP3K15 MAPK4 MAS1 MATN4 MB MC2R MC5R MCHR2 MCOLN3 MDGA2 MEP1B MEPE MGAM2 MGAT4D MIOX MKX MLC1 MLXIPL MMP12 MMP20 MMP26 MMP27 MMP8 MMP9 MNDA MOG MOGAT1 MOGAT2 MOGAT3 MORC1 MOXD1 MPEG1 MPPED1 MPPED2 MRGPRX2 MRGPRX3 MRGPRX4 MRLN MRO MROH2A MROH2B MROH9 MS4A10 MS4A14 MS4A3 MS4A4A MS4A4E MS4A7 MS4A8 MSGN1 MSI1 MSX2 MT1G MTCL3 MTNR1B MUC13 MUC15 MUC20 MUC22 MUC7 MUCL1 MUCL3 MXRA5 MYBPC1 MYBPC2 MYH1 MYH2 MYH4 MYH6 MYH7 MYH8 MYL10 MYL7 MYO16 MYOCD MYT1L NAA11 NALF2 NANOG NANOGNB NCAN NCCRP1 NCMAP NCR1 NCR2 NCR3 NDNF NDST4 NECAB2 NECTIN4 NEFM NELL1 NELL2 NEU4 NEUROD2 NEUROD4 NEUROG1 NEUROG2 NFAM1 NFE2 NGFR NHLH2 NKAIN1 NKAIN4 NKD2 NKX1-2 NKX2-1 NKX6-1 NKX6-2 NLGN4X NLRP10 NLRP11 NLRP13 NLRP4 NLRP5 NLRP6 NLRP7 NLRP8 NME8 NMRK2 NMUR2 NOBOX NOL4 NOS1 NPAP1 NPAS4 NPBWR2 NPC1L1 NPFFR1 NPHS1 NPIPB6 NPNT NPSR1 NR5A1 NRAP NRN1L NRSN1 NRXN1 NSG2 NT5DC4 NTF3 NTRK3 NUGGC NUP62CL NWD1 NWD2 NXF3 NXPE4 NXPH2 OBP2A OCM ODAPH ODF4 OIT3 OLIG1 OLR1 ONECUT1 ONECUT2 ONECUT3 OOSP2 OPALIN OPCML OPN5 OPRK1 OPRM1 OPRPN OR10A3 OR10A7 OR10AD1 OR10D3 OR10G2 OR10H1 OR10H3 OR10H4 OR10J1 OR10J5 OR10S1 OR10W1 OR11H4 OR13A1 OR1G1 OR1J4 OR1L1 OR1N2 OR2AG1 OR2AJ1 OR2AP1 OR2AT4 OR2B3 OR2B6 OR2C3 OR2G6 OR2H1 OR2J2 OR2K2 OR2L13 OR2L5 OR2S2 OR2T6 OR2Y1 OR4B1 OR4C5 OR4D1 OR4D10 OR4K15 OR4K2 OR51A4 OR51E1 OR51L1 OR51T1 OR52A1 OR52B2 OR52D1 OR52E4 OR52E6 OR52H1 OR52J3 OR52K2 OR52N5 OR56A1 OR56A3 OR56A4 OR56B4 OR5A1 OR5A2 OR5AS1 OR5AU1 OR5I1 OR5K3 OR5M8 OR5P2 OR6B1 OR6B3 OR6C3 OR6C75 OR6C76 OR6K2 OR6K6 OR6N2 OR6P1 OR6V1 OR7A17 OR7A5 OR7D4 OR8G5 OR8H3 OR8U1 OR9Q2 OSR1 OSTN OTOG OTOL1 OTOR OTOS OTP OTX1 OTX2 OVCH2 OVOL2 OXGR1 P2RX3 P2RX5 P2RY10 P2RY14 P2RY8 PACSIN1 PADI3 PADI4 PADI6 PAH PAK5 PALM2AKAP2 PALM3 PAQR9 PASD1 PATE1 PAX1 PAX3 PAX4 PAX5 PAX7 PCARE PCDH8 PCDHA1 PCDHB1 PCK1 PCSK2 PDPN PDX1 PDYN PDZRN4 PENK PFKFB1 PGBD5 PGC PGLYRP3 PGLYRP4 PGR PHACTR3 PHF21B PHF24 PI15 PI3 PIGR PIK3C2G PIK3R5 PIK3R6 PIRT PITX2 PIWIL2 PKD2L1 PKHD1 PKLR PKP1 PLA2G2C PLA2G2D PLA2G2E PLA2G2F PLA2G4D PLA2G4E PLA2G5 PLAAT5 PLCH1 PLCXD3 PLD5 PLEKHS1 PLG PM20D1 PMP2 PNLIPRP1 PNMA5 PNPLA5 POLR2F POM121L2 PON1 POTEC POTEE POTEH POU2AF1 POU2AF2 POU2AF3 POU2F3 POU3F2 POU3F3 POU3F4 POU4F2 POU6F2 PPARGC1A PPDPFL PPEF1 PPFIA2 PPP1R14C PPP1R17 PPP1R1A PPP1R3A PPP2R2B PPP3R2 PPP4R3C PPP4R4 PRAME PRAMEF1 PRAMEF11 PRB1 PRB2 PRB3 PRDM12 PRDM16 PRDM7 PRELP PRKAG3 PRKCB PRLR PRMT8 PRODH PROK1 PROKR1 PROKR2 PRPH PRR21 PRR27 PRR32 PRSS1 PRSS21 PRSS22 PRSS38 PRSS54 PRSS55 PRSS56 PSAPL1 PSD2 PSG11 PSG3 PSG4 PSG6 PSG7 PSKH2 PSMA8 PSMB11 PSORS1C2 PTCHD1 PTCHD3 PTGDR PTGER3 PTN PTPRO PTPRQ PWWP3B RAB39B RALYL RASD2 RASL12 RBBP8NL RBFOX1 RBM20 RBM46 RBP3 RBPJL RD3 RDH8 REG3A REG3G REG4 RERG RERGL RFPL2 RFX4 RFX6 RGPD4 RGR RGS1 RGS13 RGS18 RGS6 RGS8 RGSL1 RHBG RHEX RHO RHOXF1 RIIAD1 RIMBP2 RIMS4 RIPK4 RIPPLY1 RIPPLY2 RLBP1 RNASE13 RNASE2 RNASE7 RNASE9 RNF175 RNF183 RNF43 ROPN1 ROPN1B ROR2 RORB RORC ROS1 RPE65 RPH3A RPRM RPTN RSPO2 RTBDN RTL4 RTL9 RTP1 RTP3 RTP5 RUBCNL RUFY4 RUNX3 RXFP2 S100A14 S100A7A S100Z SAA2 SACK1A SACK1B SAGE1 SALL1 SALL3 SAMD7 SAXO5 SCARA5 SCEL SCGB2A2 SCGB3A2 SCML4 SCN2A SCN2B SCN3A SCN7A SCRT2 SDR16C5 SDR9C7 SEC14L3 SEL1L2 SELENOV SEMA5A SEMA5B SERPINA1 SERPINA10 SERPINA3 SERPINA4 SERPINA9 SERPINB13 SERPINB5 SERPINB7 SERPINI2 SERTM2 SEZ6L SFRP4 SFTPA1 SFTPC SGCA SGCD SGCZ SH2D1B SH3GL3 SHANK2 SHISA6 SHISA7 SHISAL2B SI SIGLEC7 SIGLEC8 SIGLECL1 SIRPG SIT1 SIX3 SIX6 SKOR2 SLAMF1 SLAMF6 SLAMF7 SLC10A2 SLC12A1 SLC12A3 SLC13A1 SLC13A2 SLC13A5 SLC15A5 SLC17A2 SLC17A3 SLC17A4 SLC17A6 SLC17A7 SLC17A8 SLC18A1 SLC1A6 SLC22A10 SLC22A11 SLC22A12 SLC22A15 SLC22A16 SLC22A2 SLC22A25 SLC22A7 SLC22A8 SLC22A9 SLC24A2 SLC24A3 SLC25A48 SLC25A52 SLC26A3 SLC28A2 SLC2A2 SLC2A4 SLC2A7 SLC30A10 SLC30A8 SLC34A1 SLC34A2 SLC35F1 SLC35F3 SLC36A2 SLC36A3 SLC38A11 SLC39A12 SLC39A2 SLC4A1 SLC52A3 SLC5A1 SLC5A12 SLC5A5 SLC5A7 SLC5A8 SLC6A1 SLC6A11 SLC6A12 SLC6A14 SLC6A18 SLC6A19 SLC6A2 SLC6A5 SLC6A7 SLC7A13 SLC7A3 SLC7A4 SLC9A2 SLCO4C1 SLFN12L SLITRK1 SLITRK2 SLITRK3 SLITRK6 SMIM21 SMIM23 SMIM31 SMIM35 SMIM9 SMR3A SMTNL2 SMYD1 SNCB SNTG1 SNTG2 SNTN SNX20 SNX31 SOD3 SORCS1 SORCS3 SOST SOSTDC1 SOWAHD SOX11 SOX14 SOX21 SOX9 SP7 SPAG6 SPAM1 SPANXN1 SPATA3 SPATA31A3 SPATA31A6 SPATA31D1 SPATA31E1 SPATA31F1 SPATA31F3 SPATS1 SPDYE16 SPDYE4 SPHKAP SPIB SPIC SPMAP1 SPMIP7 SPN SPO11 SPP2 SPSB4 SPTSSB SPZ1 SRD5A2 SST SSTR3 SSX5 ST18 ST6GAL2 ST6GALNAC5 ST8SIA3 STMN2 STMN4 STMND1 STOML3 STON2 STRA6 STRA8 STXBP6 SULT1C3 SULT6B1 SUN3 SUN5 SUSD4 SV2B SV2C SVOP SVOPL SYCP1 SYCP2L SYK SYNDIG1 SYNDIG1L SYNPR SYPL2 SYT13 SYT6 SYT8 TAAR6 TAC3 TACR3 TAFA1 TAGAP TARM1 TAS1R2 TAS2R1 TAS2R16 TAS2R39 TAS2R41 TAT TBATA TBC1D21 TBX15 TBX22 TBX4 TBX5 TCEAL5 TCERG1L TCF21 TCF23 TCHHL1 TDO2 TDRD1 TDRD15 TDRD5 TECRL TECTB TERT TESPA1 TEX11 TEX13B TEX13C TEX35 TEX36 TEX55 TFAP2B TFAP2C TFAP2D TFCP2L1 TFF2 TGM3 TGM5 TGM6 TGM7 THEMIS THPO THSD7B TIFAB TINAG TLX1 TMC2 TMC3 TMCO5A TMEM130 TMEM132C TMEM132D TMEM132E TMEM150B TMEM174 TMEM176A TMEM179 TMEM196 TMEM198 TMEM207 TMEM213 TMEM215 TMEM233 TMEM238L TMEM247 TMEM40 TMEM52B TMEM63C TMPRSS11B TMPRSS11E TMPRSS12 TMPRSS15 TMPRSS2 TMPRSS3 TMPRSS4 TNF TNFRSF13B TNFSF14 TNNI1 TNNI3 TNNT2 TNNT3 TNP2 TOPAZ1 TOX3 TP53AIP1 TPSB2 TPSG1 TPTE TPTE2 TRABD2B TRARG1 TRAT1 TREM1 TREML1 TREML4 TRH TRIM10 TRIM29 TRIM31 TRIM40 TRIM42 TRIM48 TRIM49B TRIM55 TRIM60 TRIM63 TRIM71 TRIM75 TRPA1 TRPC3 TRPC6 TRPC7 TRPM2 TRPM8 TRPV6 TSGA10IP TSHR TSHZ2 TSPO2 TSPOAP1 TSSK1B TTC22 TTLL10 TTLL2 TTLL6 TTPA TUBB4A TUBB8 TULP1 TUNAR TWIST1 TXNDC8 UBASH3A UCP1 UGT1A1 UGT1A5 UGT1A6 UGT1A7 UGT2B7 UGT3A1 UGT8 UMOD UMODL1 UNC13A UNC13C UNC45B UNC5D UNC93A UPK1A USH1C USP26 USP29 USP43 UTS2 VANGL2 VAV1 VAX1 VGLL1 VGLL2 VNN1 VNN2 VRTN VSIG10L2 VSIG4 VSTM2A VSX2 VTCN1 VWA3A VWA5B1 VWC2 VWC2L WDR72 WFDC1 WFDC2 WFDC6 WFDC8 WFIKKN2 WIF1 WNK2 WNT10A WNT6 WNT7B WNT8A WNT9B WSCD2 XCR1 XKR3 XKR4 XKR7 XPNPEP2 ZAR1L ZBP1 ZBTB7C ZDHHC11B ZFR2 ZG16 ZIC1 ZIC2 ZIC4 ZIM3 ZMAT4 ZNF385B ZNF536 ZNF556 ZNF705G ZNF716 ZNF729 ZNF804B ZNF831 ZNF98 ZP4 ZPBP ZPBP2 ZPLD1 ZSCAN10 ZSCAN5B ZSCAN5C ZSWIM2
